Paper: PMC6733873
Source: Rummagene, which extracts columns of genes from supplementary tables. Genes are given as human symbols even where the study used another organism, and not in the table's order.

Column: 41598_2019_Article_49360.nxml--Sex
Caption: Between January 20**1**  Subject dataPCSMFPDPHNTCSLSSPTPSFBSSCSCRPS
Genes (6): CNTN3, CPS1, CS, LSS, PTS, TCOF1
